Source: Rummagene, which extracts columns of genes from supplementary tables. Genes are given as human symbols even where the study used another organism, and not in the table's order.

Genes (53): AKR1C2, AKR1C3, ALDH1A1, ANXA1, ANXA2, CASP14, CFAP20, DARS2, DAZAP1, DDX56, EIF1B, EZR, FIP1L1, GMPPA, HNRNPDL, HSP90AA1, HSP90AB1, IPO7, KPNB1, KRT78, LRRFIP2, MAP7, MICAL2, MRPL15, MVP, NAP1L1, NBR1, NME4, NOP53, NSMCE1, NSMCE3, PARP4, PIP, PPIA, PRDX1, PUM1, PUM2, RACK1, RUVBL2, S100A10, SLC25A1, SMC5, SMC6, TAGLN2, TCAF1, TEP1, TPI1, TXN, UBAP2L, VCP, WDR11, ZNF268, ZNF420
Column: 41467_2025_61981_MOESM1_ESM.pdf-0-ADP-ribosylated_Hits_from

Genes (27): AKR1B1, ANXA1, ANXA2, DAZAP1, DDX56, EZR, H3C1, HSP90AA1, HSP90AB1, IPO7, KPNB1, MRPL15, MVP, NAP1L1, PIP, PPIA, PRDX1, PUM1, RACK1, RUVBL2, SLC25A1, SMC6, TAGLN2, TPI1, TXN, UBAP2L, VCP
Column: 41467_2025_61981_MOESM1_ESM.pdf-0-Hits_that_Bind_ADP-ribose_from_Ref_61

Genes (7): AKR1B1, AKR1C2, AKR1C3, ALDH1A1, PARP4, SLC25A1, TPI1
Column: 41467_2025_61981_MOESM1_ESM.pdf-0-Hits_that_Bind_NAD_from_Ref

Genes (1186): A4GALT, AARS2, ABCD3, ABCF2, ABHD12, ABHD14B, ACACA, ACACB, ACAD11, ACLY, ACOT9, ACTB, ACTBL2, ACTC1, ACTG1, ACTN1, ACTN4, ACTR2, ACTR3, ADAMTS15, AFAP1L1, AGK, AGRN, AHNAK, AHR, AIFM1, AIFM2, AIMP2, AKAP9, AKR1B1, AKR1B10, AKR1C2, AKR1C3, ALB, ALDH1A1, ALDH1B1, ALDH1L2, ALDH3A1, ALDH3B1, ALDOA, AMOT, AMPD2, AMPD3, AMZ2, ANK3, ANKRD36, ANXA1, ANXA2, ANXA5, AP2B1, APOB, ARF3, ARF4, ARF6, ARGLU1, ARHGAP31, ARID2, ARL1, ARMC8, ARPC1A, ARPC1B, ARPC2, ARPC3, ARPC4, ARPC5, ARPC5L, ATAD3A, ATAD3B, ATP2A2, ATP5F1A, ATP5F1B, ATP5F1C, ATP5MF, ATP5MK, ATP5PO, ATP6AP1, ATP6V0A2, ATP6V0C, ATP6V0D1, ATP6V1E1, ATP6V1G1, ATP7A, ATXN2, ATXN2L, AURKAIP1, AURKB, AZGP1, BAG2, BAG3, BANF1, BASP1, BAZ1A, BCLAF1, BIRC2, BLMH, BLVRB, BMS1, BRIX1, BTBD2, BTBD9, BUB3, BUD31, C10orf143, C11orf86, C11orf98, C16orf89, C17orf75, C1QBP, C1orf35, CACNA2D1, CACYBP, CAD, CALCOCO2, CALU, CAPNS1, CAPZA1, CAPZA2, CAPZB, CASC3, CASP14, CAV1, CAVIN1, CBFB, CCDC124, CCDC175, CCDC59, CCL26, CCN1, CCNK, CCNQ, CCT2, CCT3, CCT4, CCT5, CCT6A, CCT7, CCT8, CD109, CD14, CD44, CD55, CD59, CDC42, CDIPT, CDK1, CDK10, CDK5RAP2, CENPP, CEP162, CEP295, CETN2, CFAP20, CFL1, CFTR, CHAMP1, CHCHD3, CHCHD6, CHERP, CHM, CHMP2A, CILK1, CISD3, CKAP4, CKMT2, CLIP1, CNBP, CNOT1, CNP, CNTN1, COA5, COL18A1, COLGALT1, COP1, COPA, COPB1, COPE, COPS5, COQ8B, COX6C, COXFA4, CPN1, CPS1, CPSF1, CPSF2, CPSF3, CPSF4, CPSF6, CPSF7, CRIP1, CRIP2, CRIPT, CROCC2, CS, CSE1L, CSNK1A1, CSNK1D, CSRP1, CSRP2, CSTA, CTNNA1, CTNNA2, CTNNB1, CTNND1, CTU1, CXCL5, CXXC5, CYC1, CYCS, CYFIP2, CYLD, CYP24A1, DAP3, DARS1, DARS2, DAZAP1, DCAF13, DCD, DDB1, DDHD1, DDX1, DDX17, DDX3X, DDX41, DDX5, DDX56, DDX6, DERA, DES, DHCR7, DHX15, DHX35, DHX36, DKK1, DMBT1, DNAJA1, DNAJA2, DNAJA3, DNAJA4, DNAJB11, DNAJB6, DNAJC13, DPM1, DRC10, DRG1, DSC1, DSG1, DSG2, DSP, DSTN, DTNB, DUSP11, DYNC1LI1, DYNLL1, DYNLL2, DYNLRB1, DYNLT2, ECH1, EDN1, EEF1A1, EEF1A2, EEF1E1, EEF1G, EEF2, EFHD2, EFTUD2, EGLN1, EHD2, EHD3, EIF1B, EIF2S3, EIF3E, EIF3G, EIF3H, EIF3I, EIF3M, EIF4A1, EIF4A3, EIF4E2, EIF5A, ELAVL1, ELOB, ELOC, ELP1, ELP3, EMD, EML3, ENAH, ENO1, ENO2, ENY2, EPB41L4B, EPB41L5, EPHA2, EPPK1, ERH, ERLIN1, ERLIN2, ERP29, EZR, F2, FADS2, FAF2, FAM204A, FAM32A, FAM76B, FAM91A1, FARSA, FASN, FAU, FBL, FBXO45, FCF1, FGD6, FHL1, FHL2, FIP1L1, FLG, FLG2, FLII, FLNA, FLNB, FLNC, FLOT1, FLOT2, FMR1, FRG1, FTH1, FTL, FUBP3, FUS, FXR2, FYCO1, G3BP2, G6PD, GALK1, GANAB, GAPDH, GAR1, GAREM2, GDI2, GEMIN4, GEMIN7, GFAP, GGCT, GID4, GID8, GMPPA, GMPPB, GNAI1, GNAI2, GNAI3, GNAS, GNB1, GNB2, GNG12, GNG5, GNG7, GNL3L, GOLGA3, GOLGA8S, GPC1, GPC6, GPI, GPRC5A, GRIPAP1, GRN, GSN, GSTP1, GTF2H1, GTF2H4, GTF2I, GTPBP4, H1-0, H1-10, H1-3, H1-5, H1-8, H2AC21, H2AZ1, H2BC12, HACD3, HADHA, HADHB, HAUS2, HAUS8, HBD, HDAC2, HEATR4, HERC2, HIGD2A, HKDC1, HNRNPA1, HNRNPA2B1, HNRNPA3, HNRNPC, HNRNPD, HNRNPDL, HNRNPF, HNRNPH1, HNRNPH3, HNRNPK, HNRNPM, HNRNPUL1, HOOK2, HRNR, HSP90AA1, HSP90AB1, HSPA1B, HSPA2, HSPA5, HSPA8, HSPA9, HSPB1, HSPD1, HSPE1, HSPG2, HTRA1, HTRA2, IGF2BP1, IGF2BP3, IGFBP3, ILK, IMMT, IMPDH2, INA, IPO7, IRS1, ITGA1, JCAD, JUP, KCTD10, KDELR2, KHDRBS1, KIF2B, KIF5B, KIFC3, KLF13, KLF16, KLF3, KLF5, KLHDC10, KLHL11, KLHL12, KLHL22, KLHL7, KMT2D, KPNB1, KPRP, KRR1, KRT1, KRT10, KRT12, KRT14, KRT16, KRT17, KRT18, KRT19, KRT2, KRT28, KRT3, KRT34, KRT38, KRT4, KRT5, KRT6A, KRT6B, KRT7, KRT73, KRT75, KRT76, KRT77, KRT78, KRT79, KRT8, KRT80, KRT81, KRT82, KRT84, KRT85, KRT9, LACTB, LAMA3, LAMA5, LAMB1, LAMC1, LANCL1, LARP1, LASP1, LDHA, LDHB, LGALS1, LGALS3BP, LGALS8, LIMD2, LLPH, LMNA, LMNB1, LMTK2, LOXL2, LRRC59, LRRFIP2, LSM12, LTBR, LUC7L, LUC7L2, LUC7L3, LYZ, LZTR1, MACF1, MAD1L1, MAD2L1, MAEA, MAF1, MAGI2, MAGOHB, MAP1B, MAP3K1, MAP3K5, MAP3K6, MAP7, MATCAP2, MATR3, MAZ, MCCC1, MCCC2, MCM7, MCOLN2, MDK, MED10, MED11, MED14, MED15, MED16, MED17, MED18, MED19, MED20, MED22, MED23, MED24, MED27, MED28, MED30, MED31, MED6, MED8, MED9, METAP1, MFGE8, MGAM2, MIB1, MICAL2, MICOS13, MID1, MISP, MKLN1, MLF2, MON2, MPRIP, MROH7, MRPL10, MRPL12, MRPL14, MRPL15, MRPL16, MRPL17, MRPL21, MRPL22, MRPL23, MRPL24, MRPL28, MRPL33, MRPL34, MRPL36, MRPL38, MRPL41, MRPL42, MRPL43, MRPL44, MRPL47, MRPL51, MRPL53, MRPL57, MRPS11, MRPS12, MRPS14, MRPS15, MRPS16, MRPS17, MRPS18B, MRPS18C, MRPS21, MRPS22, MRPS23, MRPS25, MRPS26, MRPS27, MRPS28, MRPS33, MRPS34, MRPS35, MRPS7, MRPS9, MSI2, MT1G, MTREX, MTUS1, MTX2, MUC5B, MUTYH, MVP, MYADM, MYCBP2, MYH1, MYH10, MYH11, MYH14, MYH15, MYH9, MYL12A, MYL12B, MYL6, MYL6B, MYL7, MYL9, MYO1A, MYO1B, MYO1C, MYO1E, MYO1F, MYO1G, MYO5A, MYO5C, MYO6, MYOF, MZT2A, MZT2B, NAGLU, NAMPT, NAP1L1, NBR1, NCBP2, NCKAP1, NCOA4, NDEL1, NDUFB10, NDUFB4, NDUFS5, NEDD8, NEURL4, NFKB1, NHERF2, NHP2, NHSL3, NID1, NIP7, NIPSNAP1, NIPSNAP2, NLRX1, NME1, NME4, NMRK2, NOC4L, NOL12, NOL7, NONO, NOP10, NOP16, NOP53, NQO1, NSA2, NSMCE1, NSMCE2, NSMCE3, NSMCE4A, NSRP1, NT5E, NTPCR, NUDCD1, NUDT21, NUFIP2, NUGGC, NUMB, OFD1, OGT, OPN1SW, P4HA1, P4HA2, P4HB, PABPC1, PABPC4, PAICS, PARP4, PAXBP1, PC, PCBP1, PCBP2, PCCA, PCCB, PCMT1, PCNA, PDCD6, PDCD7, PDE1A, PDIA3, PDLIM5, PDLIM7, PDZD11, PFKP, PFN1, PGAM5, PGD, PHB1, PHB2, PHF5A, PHF6, PHKA1, PHKA2, PHKB, PHKG2, PHLDB1, PIGL, PIP, PKM, PKP2, PKP3, PLAU, PLCXD2, PLEC, PLEKHA7, PLOD2, PLOD3, PLPP7, PLRG1, PNPT1, POF1B, POLR2E, POLR2L, POTEE, PPIA, PPIB, PPIL1, PPIL3, PPP1CA, PPP1CC, PPP1R9A, PPP1R9B, PPP2CB, PPP6C, PRDX1, PRDX3, PRKACA, PRKACB, PRKAR2A, PRKDC, PRKRA, PRMT1, PRMT5, PRNP, PRPF19, PRPF40A, PRPF8, PRR5, PRSS1, PRSS23, PRSS3, PSMA1, PSMA2, PSMA3, PSMA4, PSMA5, PSMA6, PSMA7, PSMB1, PSMB11, PSMB2, PSMB3, PSMB5, PSMB6, PSMC1, PSMC2, PSMC3, PSMC4, PSMC5, PSMC6, PSMD1, PSMD11, PSMD13, PSMD14, PSMD2, PSMD3, PSMD6, PSMD7, PSMD8, PSMD9, PTPN23, PUF60, PUM1, PUM2, PYCR3, RAB13, RAB32, RACK1, RAE1, RAF1, RAI14, RALGAPB, RAN, RANBP10, RANBP9, RARS1, RBFA, RBFOX2, RBM14, RBM17, RBM22, RBM25, RBM39, RBMS1, RBMS2, RBMX, RCBTB1, RCL1, RCN1, RCN2, RICTOR, RMI2, RMND5A, RNF41, RPA1, RPA2, RPA3, RPF1, RPF2, RPL10, RPL10A, RPL11, RPL12, RPL13, RPL13A, RPL14, RPL15, RPL17, RPL18, RPL18A, RPL19, RPL21, RPL22, RPL22L1, RPL23, RPL23A, RPL24, RPL26, RPL26L1, RPL27, RPL27A, RPL28, RPL29, RPL3, RPL30, RPL31, RPL32, RPL34, RPL35, RPL35A, RPL36, RPL36A, RPL36AL, RPL37, RPL37A, RPL38, RPL39, RPL3L, RPL4, RPL5, RPL6, RPL7, RPL7A, RPL8, RPLP0, RPN2, RPS10, RPS11, RPS12, RPS13, RPS14, RPS15, RPS15A, RPS16, RPS17, RPS18, RPS19, RPS19BP1, RPS2, RPS20, RPS23, RPS24, RPS25, RPS26, RPS27, RPS27A, RPS27L, RPS28, RPS29, RPS3, RPS3A, RPS4X, RPS4Y1, RPS5, RPS6, RPS7, RPS8, RPS9, RRAS, RRM2B, RRP36, RRS1, RSL1D1, RSL24D1, RSU1, RTCB, RTRAF, RUVBL1, RUVBL2, S100A10, S100A11, S100A3, S100A4, S100A6, S100A8, S100A9, SACK1H, SAMHD1, SAMM50, SARS2, SART1, SBSN, SCAND1, SCD, SCNM1, SCO1, SCO2, SDCBP, SDF2L1, SEC13, SEC16A, SEC31A, SEC61A1, SEH1L, SEMA3A, SENP1, SEPTIN9, SERPINB12, SERPINB3, SERPINE1, SERPINH1, SF3A2, SF3A3, SF3B1, SF3B3, SF3B4, SF3B5, SF3B6, SFPQ, SFRP1, SFXN3, SGO1, SHKBP1, SIPA1, SIPA1L3, SLC25A1, SLC25A10, SLC25A11, SLC25A12, SLC25A13, SLC25A22, SLC25A3, SLC25A5, SLC25A6, SLC2A1, SLC7A11, SLC7A5, SLC9C2, SLIRP, SLMAP, SMARCD1, SMC5, SMC6, SNAP23, SNRNP200, SNRNP35, SNRNP40, SNRPA, SNRPA1, SNRPB, SNRPB2, SNRPC, SNRPD1, SNRPD2, SNRPD3, SNRPE, SNRPF, SNTB2, SNU13, SNW1, SP140L, SPATA7, SPEG, SPEN, SPOP, SPOUT1, SPRYD3, SPTAN1, SPTBN1, SPTBN5, SPTLC1, SQOR, SQSTM1, SREK1IP1, SRP14, SRP9, SRRM1, SRSF1, SRSF3, SRSF9, SSBP1, SSR4, STAU1, STAU2, STEEP1, STK26, STOM, STOML2, STRAP, SUMO3, SUPT6H, SVIL, SYNC, SYNM, SYTL4, TAF15, TAF2, TAF4, TAF8, TAGLN2, TAOK1, TAX1BP1, TBC1D14, TCAF1, TCOF1, TCP1, TECR, TEP1, TFAM, TFB2M, TFIP11, TFPI2, TGFBI, TGM2, THOC6, THRAP3, TIMM13, TIMM23, TIMM50, TIMM8B, TJP1, TK2, TKT, TMED10, TMEM126A, TMEM33, TMOD2, TMOD3, TNFAIP1, TNS1, TOP1, TPGS1, TPI1, TPM1, TPM2, TPM3, TPM4, TPP1, TRAF1, TRAF2, TRAFD1, TRAM1, TRIM14, TRIM25, TRIM27, TRIM28, TRIM32, TRIM4, TRIM47, TRIM5, TRIM7, TRIML1, TRIOBP, TRIP13, TRO, TSLIG3A, TSPEAR, TTC39C, TUBA1A, TUBA1C, TUBA4A, TUBAL3, TUBB, TUBB2A, TUBB3, TUBB4A, TUBB4B, TUBB6, TUBG1, TUBGCP2, TUBGCP3, TUBGCP4, TUBGCP5, TUBGCP6, TUFM, TWNK, TXN, TXNRD1, U2AF1, U2AF2, UACA, UBA52, UBAP2L, UBE3B, UBL5, UBR2, UBR5, UCHL1, UGDH, UQCC5, UQCRC2, UTP11, UTP4, UTRN, VAC14, VCP, VEZF1, VIM, VPS29, WDR11, WDR18, WDR26, WDR33, WDR6, WDR74, WDR77, WDR82, WDR83, WWC3, XIAP, XIRP1, XPNPEP3, YBX1, YBX3, YES1, YPEL5, YTHDF2, YWHAG, YWHAZ, ZCCHC3, ZG16B, ZNF146, ZNF207, ZNF213, ZNF219, ZNF268, ZNF346, ZNF350, ZNF420, ZNF444, ZNF446, ZNF45, ZNF580, ZNF581, ZNF593, ZNF629, ZNF681, ZNF821, ZNRD2, ZSCAN21, ZSCAN26
Column: 41467_2025_61981_MOESM4_ESM.xlsx-Fig_5c-d-GeneName

Paper: PMC12280208
